Gene lists read by software from the paper's tables and supplementary files (Rummagene). Names were converted to human gene symbols, whatever the organism studied; row order is not kept.

Genes (20): ABCC1 ABO AGT ALDH2 CYP3A4 CYP3A5 EDAR EXOC2 HERC2 HFE IRF4 KITLG MC1R MCM6 OCA2 RHD SLC24A4 SLC45A2 TYR TYRP1
Column: abc4587_Data_file_S5.xlsx-All_SNPs-Table_S19_Allelic_state_of_selected_functional_SNPs_in_19_individuals_from_Siberia_Damage_repaired_libraries_only_with_coverage_1x
Caption: Data file S5

Paper: PMC7787494
